Paper: PMC10582058
Source: Rummagene, which extracts columns of genes from supplementary tables. Genes are given as human symbols even where the study used another organism, and not in the table's order.

Column: 41467_2023_41784_MOESM7_ESM.xlsx-All_ASM_sites-Unnamed_10
Caption: High levels of heterozygosity in Sandy and the other admixed New Zealand possums (Fig. **3**)  Supplementary Data 3
Genes (77): ACYP2, ALG8, ALX4, ANGPT1, ARHGEF40, ASNS, BRD4, CACTIN, CCNE1, CDKAL1, CEP43, CSMD1, CSTF2, DDX24, DKK1, DLG2, EIF3A, ERBB4, FBN2, FEM1A, GCSH, GJC2, GPC6, GPX7, GSTA3, HACL1, HAS1, HDAC4, HIC2, HID1, IGF2R, INVS, KBTBD8, KCNQ5, LOXL3, MED26, MEP1B, MIF, MMRN2, NAT10, NDC80, NFIX, NOD1, NSUN3, OLIG3, OPRD1, PATZ1, PEG10, PLCE1, PRAG1, PRMT3, PTGR2, PXK, RBBP6, RBM15B, SATB2, SLC3A2, SNRPC, SUGCT, TBC1D14, TBC1D22A, TDRD5, TMEM106B, TOPBP1, TRA2A, TRIM15, TRIM26, TUBGCP2, UBE2I, ZFPM2, ZNF621, ZNF717, ZNF729, ZNF790, ZNF841, ZNF91, ZNHIT2

Column: 41467_2023_41784_MOESM7_ESM.xlsx-All_ASM_sites-Unnamed_17
Caption: High levels of heterozygosity in Sandy and the other admixed New Zealand possums (Fig. **3**)  Supplementary Data 3
Genes (85): ACYP2, ADRB2, ALG8, ALX4, ANGPT1, ARHGEF40, ASNS, BRD4, BTD, CACTIN, CCNE1, CDKAL1, CEP43, CSPG4, DDX24, DKK1, EIF3A, EPHA6, FEM1A, GJC2, GPX7, HAS1, HIC2, HID1, IGF2R, IL15RA, INSR, INVS, JMJD1C, KBTBD2, KBTBD8, KCNQ5, LBX1, LOXL3, LRP8, LRRC32, MED26, MEP1B, MIF, MLH1, MMRN2, NAF1, NAT10, NDC80, NFIX, NKIRAS1, NOD1, NPY5R, NSUN3, OLIG3, OPRD1, OSBPL10, PATZ1, PEG10, PIEZO2, PLCE1, PPM1L, PRAG1, PRKACB, PRMT3, PXK, RBBP6, RBM15, RBM15B, SATB2, SCARA5, SNRPC, SQSTM1, SUGCT, TBC1D14, TBC1D22A, TDRD5, TMEM106B, TRA2A, TRIM26, UBE2I, UBP1, UTP3, VIM, VSIG10, ZFPM2, ZHX2, ZNF511, ZNF536, ZNHIT2

Column: 41467_2023_41784_MOESM7_ESM.xlsx-ASMs_associated_with_MAE-Unnamed_9
Caption: High levels of heterozygosity in Sandy and the other admixed New Zealand possums (Fig. **3**)  Supplementary Data 3
Genes (11): CCNE1, EPM2AIP1, IGF2BP3, IGF2R, JMJD1C, NAF1, NPY5R, PEG10, PRKACB, TUT4, UBP1
